Paper: PMC9886283 (part 19 of 238)
Gene lists read by software from the paper's tables and supplementary files (Rummagene). Names were converted to human gene symbols, whatever the organism studied; row order is not kept.

Column: Table1.XLSX-target_module_up_symbol-Unnamed_189
Caption: Click here for additional data file
Genes (2477): AAGAB AARS1 ABCA5 ABCC5 ABCC6 ABCD4 ABCE1 ABCG2 ABHD3 ABHD4 ABHD5 ABHD6 ABHD8 ABI3BP ABL1 ABR ABT1 ACAA1 ACACA ACAD10 ACADS ACAT1 ACBD3 ACKR4 ACLY ACO2 ACOT11 ACOT7 ACOT9 ACP1 ACSF2 ACTB ACTL6B ACTR1A ACTR5 ACVR1 ACVRL1 ADAM10 ADAM11 ADAM17 ADAM28 ADAM30 ADAM9 ADAMTS3 ADAMTSL2 ADAP2 ADAT1 ADCY3 ADCY6 ADGRB2 ADGRG1 ADGRG2 ADGRL2 ADGRL4 ADI1 ADIRF ADK ADO AEBP1 AFF1 AFF4 AGFG1 AGPAT1 AGPAT2 AGR2 AHNAK2 AIMP2 AK2 AKAP1 AKAP17A AKAP6 AKAP7 AKAP8L AKIRIN1 AKR1C2 AKT3 ALAS1 ALDH18A1 ALDH5A1 ALDOC ALG13 ALG6 ALKBH1 ALOXE3 ALS2CL AMBRA1 AMD1 AMDHD2 AMPD1 ANAPC5 ANGEL2 ANGPTL2 ANKRD10 ANKRD11 ANKRD12 ANKRD26 ANKRD36 ANKRD46 ANKRD49 ANKRD6 ANO10 ANO3 ANOS1 ANP32B ANP32E ANXA3 ANXA7 ANXA9 AP1G2 AP2B1 AP2M1 AP3B2 AP3D1 AP4M1 AP5Z1 APBB2 APBB3 APC APC2 APEX2 APOBEC3G APOD APOE APOL1 APOL3 APOL6 APRT AQP1 ARAF ARF4 ARFGEF2 ARFIP2 ARHGAP24 ARHGAP44 ARHGAP45 ARHGEF15 ARHGEF16 ARHGEF17 ARHGEF40 ARHGEF5 ARHGEF7 ARID4A ARID5A ARIH2 ARL1 ARL6IP1 ARMC1 ARMCX4 ARPP19 ARSB ART4 ASB13 ASB6 ASCC2 ASCC3 ASF1B ASIC1 ASIC2 ASNSD1 ASPH ASPN ATAD2B ATAD5 ATF1 ATF3 ATF5 ATF6B ATG101 ATG13 ATMIN ATOSB ATP1B3 ATP2A2 ATP2B2 ATP5F1D ATP5F1E ATP5MC1 ATP5MC2 ATP5MC3 ATP6AP1 ATP6V0B ATP6V1E1 ATP7A ATP9A ATR ATRNL1 AUP1 AURKA AUTS2 AVPR1A AXIN1 B3GNT3 B3GNT4 B4GALNT1 B4GALT5 BACE2 BAG2 BAG5 BANF1 BARX2 BAZ1A BBS4 BBS9 BCAP29 BCCIP BCL10 BCL2 BCL2L13 BCL7B BCLAF1 BCR BECN1 BEND5 BET1L BEX3 BEX4 BFAR BFSP1 BHLHE40 BICD1 BID BIN1 BIRC2 BIRC5 BLMH BLTP1 BLTP2 BMS1 BNC2 BNIP3 BORA BPHL BPNT2 BRCC3 BRD2 BRD4 BRD8 BSDC1 BSN BST2 BTBD1 BTBD2 BTBD8 BTG1 BTG2 BTG3 BTN3A2 BTRC BUB1B BUB3 BZW1 C11orf24 C19orf53 C1QTNF1 C1S C1orf159 C1orf50 C2CD2 C2CD3 C2CD5 C3AR1 C3orf52 C5 C5orf15 C6 C6orf62 C8orf33 CA14 CAB39 CAB39L CABP1 CACNA1C CACNA1G CACNA2D1 CACNG2 CACNG3 CACNG4 CACYBP CADM1 CALCOCO1 CALD1 CALM3 CALR CALY CAMK1G CAMK2B CAMKMT CAMKV CAMSAP2 CANT1 CAP1 CAP2 CAPN11 CAPNS1 CARF CARMIL1 CARS1 CASD1 CASKIN2 CASP1 CASP2 CASP3 CASP7 CASP9 CAT CBLB CBR3 CBX3 CBX5 CBX7 CCDC170 CCDC177 CCDC28A CCDC57 CCDC69 CCKBR CCL11 CCL19 CCL2 CCL20 CCN4 CCN5 CCNA1 CCNB2 CCND3 CCNF CCNT2 CCT2 CCT4 CCT8 CD14 CD151 CD226 CD247 CD320 CD34 CD4 CD74 CD79B CDADC1 CDC123 CDC14B CDC25B CDC34 CDC37L1 CDC42EP1 CDC6 CDC73 CDCA3 CDCA4 CDH2 CDH22 CDH5 CDIP1 CDK1 CDK19 CDK2AP1 CDK4 CDK5 CDK5R1 CDK5R2 CDK6 CDKL3 CDKN1A CDKN2A CDS1 CDT1 CEBPD CEBPZ CELF1 CEMIP2 CEND1 CENPC CENPE CEP164 CEP290 CEP70 CEP72 CEP83 CERK CERS6 CERT1 CES1 CFAP45 CFAP46 CFAP74 CFB CFLAR CFP CGGBP1 CGRRF1 CHAC1 CHD5 CHEK1 CHEK2 CHKA CHKB CHMP2A CHMP6 CHN1 CHN2 CHORDC1 CHPF CHPT1 CHST10 CHST11 CHST2 CHST3 CHSY1 CIAO3 CIDEA CIRBP CIRSR CIT CKAP5 CKS1B CLASP2 CLCN7 CLDN18 CLDN4 CLEC2B CLIC3 CLIC5 CLN5 CLPX CLU CLUH CMA1 CNIH1 CNKSR2 CNNM1 CNOT7 CNOT8 CNP CNPY3 CNTNAP1 COA1 COG2 COG4 COL13A1 COL17A1 COL8A2 COL9A2 COLEC11 COLQ COMMD4 COMP COPS2 COPS8 COQ6 CORO1A CORO1C COX11 COX17 COX4I1 COX5A COX7A2L CPA4 CPD CPLX2 CPNE3 CPSF4 CPSF6 CPVL CRB1 CREB3L1 CREBL2 CREG1 CRELD1 CREM CRH CRHBP CRHR1 CRIP1 CRISP3 CRK CROCC CROT CRTC1 CRY2 CRYAB CRYBG3 CSAD CSDC2 CSF1 CSGALNACT2 CSNK1G1 CSNK1G3 CSPG4 CSTA CTCF CTNNAL1 CTNND1 CTNND2 CTNS CTPS1 CTSA CTSC CTSS CTTN CUBN CUL2 CWH43 CX3CL1 CXCL5 CXCR4 CXXC1 CYBA CYFIP1 CYFIP2 CYP11A1 CYP2D6 CYP2E1 CYP2J2 CYP39A1 CYP4F11 CYTH2 DACT1 DALRD3 DAP DAPK2 DBF4 DBI DCAF10 DCAF16 DCHS1 DCK DCLK2 DCP1A DCPS DCTN3 DCTN6 DCX DDB2 DDIT3 DDN DDO DDX1 DDX18 DDX23 DDX25 DDX39A DDX46 DDX5 DDX60 DECR1 DECR2 DENND1A DENND2B DENND2D DENND3 DENND4A DENND6B DENR DES DFFA DFFB DGKG DGKQ DHCR24 DHCR7 DHRS1 DHX15 DHX16 DHX34 DIO2 DIPK2B DKK1 DKK2 DLAT DLC1 DLEC1 DLG3 DLGAP4 DLGAP5 DMAC2L DMD DMTF1 DMTN DMXL2 DNAAF5 DNAI2 DNAI7 DNAJA1 DNAJA2 DNAJB12 DNAJB2 DNAJB5 DNAJB9 DNAJC15 DNAJC16 DNAJC22 DNAJC3 DNAJC7 DNAJC9 DNASE1 DNMT3A DNPH1 DOCK3 DONSON DOP1A DOP1B DPAGT1 DPF2 DRAM1 DRC11 DRICH1 DSCC1 DSG2 DTWD1 DTX3 DTYMK DUSP4 DVL1 DYNC1LI1 DYNLL1 DYRK1A DYRK3 E2F2 E2F4 EBNA1BP2 ECHDC1 EDEM1 EDEM3 EDNRA EEF1A1 EEF1AKMT3 EEF2 EFCAB14 EFHC1 EFHD2 EFNA1 EFNA3 EFNA5 EFR3A EGF EGLN1 EGLN3 EGR1 EIF2B3 EIF2S1 EIF3J EIF4B EIF4E EIF4EBP1 EIF4ENIF1 EIF4G2 EIF4H EIF5B ELF1 ELF3 ELK1 ELK3 ELL ELMO3 ELOVL2 ELOVL6 EMC1 EMC8 ENDOG ENDOU ENO2 ENOSF1 ENTREP3 EOGT EOLA2 EPAS1 EPB41L4A EPCAM EPHA4 EPHB1 EPHB2 EPHB3 EPHX1 EPS15L1 ERAL1 ERAP2 ERCC2 ERCC5 ERCC6L ERF ERGIC3 ERN1 ERO1A ERO1B ESD ESPL1 ESR2 ESRP2 ESRRA ESRRG ETFDH ETV1 ETV3 ETV7 EVL EXD2 EXOC5 EXOC7 EXOSC9 EXPH5 EXTL3 EZH1 EZH2 F3 F8 FAAH FADS1 FADS3 FAIM FAM114A1 FAM162A FAM20B FAM216A FAM3A FAM53C FAN1 FANCE FAR2 FAS FASN FAT1 FBL FBXL12 FBXL14 FBXL15 FBXO11 FBXO2 FBXO22 FBXO28 FBXO34 FBXO9 FCGR2A FCGRT FDX1 FDXR FECH FEM1B FEZ1 FEZ2 FGF1 FGF12 FGF5 FICD FILIP1L FKBP14 FKBP1B FKBP2 FKBP5 FLAD1 FLI1 FLT1 FLT4 FNBP4 FOSL1 FOSL2 FOXC2 FOXJ3 FOXO4 FPR3 FRMPD4 FRY FSCN1 FSD1 FST FSTL1 FTO FUCA1 FUT9 FXR1 FXYD5 FXYD7 FZD7 G3BP2 GABBR1 GABRA3 GABRB1 GABRD GABRG2 GAD1 GAD2 GADD45A GADD45G GAGE1 GAL3ST4 GALK2 GALNS GALNT1 GALNT11 GALNT6 GALT GAR1 GART GAS2 GATA2 GATAD2A GATD3 GBF1 GBP2 GBX2 GDAP2 GET1 GFI1 GFOD1 GFPT1 GFPT2 GGA2 GGCX GGT5 GHR GINS1 GJA5 GLCE GLE1 GLI2 GLS GLUD2 GLUL GMDS GMEB1 GMEB2 GMFB GMPPA GMPS GNA11 GNA12 GNA15 GNAL GNAZ GNB2 GNB5 GNG12 GNG13 GNG5 GNLY GNPDA1 GOLGA2 GOLGA3 GOLGA7 GOLGA8H GOLGB1 GOLT1B GON4L GORASP2 GPATCH2L GPATCH8 GPBP1L1 GPC1 GPER1 GPI GPR161 GPR22 GPR4 GPR63 GPR85 GPRASP1 GPRASP3 GPRC5B GPRIN2 GPSM3 GPX2 GPX3 GRAP GRB10 GRIA1 GRIA4 GRIK4 GRIN1 GRINA GRM1 GRM3 GRM5 GRSF1 GSDMB GSK3A GSTA4 GSTM4 GTF2A2 GTF2H5 GTF3C1 GTF3C2 GTF3C4 GTPBP1 GTPBP4 GULP1 GYG1 H2AC18 H2AC25 H2AC6 H2BC21 HACD2 HAL HAPLN1 HAPLN2 HARS1 HAUS4 HBP1 HCCS HCK HCN2 HDAC1 HDAC11 HDAC2 HDAC5 HEATR1 HEATR3 HEATR6 HECTD3 HELZ HERC3 HERC4 HERC6 HEY2 HGF HHAT HIBCH HIC2 HIF3A HIGD1A HIGD2A HINFP HJURP HK1 HK2 HLA-DQB1 HLA-DRA HLA-DRB1 HLA-E HLTF HMG20A HMG20B HMGA1 HMGA2 HMGB2 HMGN1 HMGN4 HMMR HMOX1 HNRNPA2B1 HNRNPF HNRNPM HNRNPUL1 HOMER2 HOXA10 HOXA4 HOXA6 HOXB2 HOXC13 HOXC4 HOXC5 HOXC6 HP HPCAL1 HPS1 HPSE HS2ST1 HS3ST2 HSD17B12 HSD17B14 HSD17B8 HSP90AA1 HSP90B1 HSPA13 HSPA14 HSPBAP1 HSPE1 HSPH1 HTATIP2 HTR1E HTR2A HYAL4 HYOU1 IARS1 ICAM3 ICAM5 ICMT ID4 IDI1 IFIH1 IFNGR1 IFT25 IFT27 IFT70A IFT81 IFT88 IGBP1 IGF2BP2 IGF2R IGFBP3 IGFBP6 IGHMBP2 IGSF9B IK IKBKB IKZF5 IL13RA1 IL1A IL1B IL1R1 IL20RA IMP3 IMP4 IMPA1 IMPA2 INA INCENP INO80B INPP1 INPP5E INSIG2 INTS14 INTS3 INTS6 IP6K1 IPO5 IQCE IQSEC2 IQSEC3 IRAK4 IREB2 IRF3 IRF6 IRF8 IRX5 ISCA1 ISG20 ITCH ITFG1 ITGA2 ITGAX ITGB1BP2 ITGB2 ITGB3BP ITPKC ITPR2 ITPR3 JAK3 JCHAIN JHY JMJD4 JOSD1 JPH2 JRKL JUND KALRN KANSL2 KAT2A KAT2B KAT5 KAT6A KATNIP KCMF1 KCNA1 KCNAB1 KCNB1 KCNC1 KCNC4 KCND1 KCNJ2 KCNJ9 KCNK15 KCNK7 KCNMB2 KCNN4 KCTD15 KCTD17 KCTD20 KDELR2 KDELR3 KDM4B KDM4D KDM5A KDM5B KDM6A KDM8 KEAP1 KHDRBS1 KHDRBS2 KHNYN KIAA0513 KIAA0753 KIDINS220 KIF14 KIF17 KIF20B KIF23 KIFC1 KIN KIT KITLG KL KLF11 KLF3 KLF4 KLF6 KLF7 KLF9 KLHDC10 KLHDC2 KLHL12 KLHL18 KLHL2 KLHL21 KLHL24 KLHL26 KLK1 KLK13 KLRC3 KLRD1 KPNA1 KPNA4 KPNA5 KPTN KRCC1 KRIT1 KRR1 KRT10 KRT75 KYNU LAMA5 LAMB2 LAMB3 LAMC3 LAMP3 LANCL2 LAPTM5 LARP6 LATS1 LAX1 LBR LCOR LDB1 LETM1 LGALS3BP LHFPL6 LIG1 LILRB1 LILRB2 LIMD1 LIMS2 LIN37 LIPA LMAN1 LMAN2 LMBR1L LMNB1 LMO1 LMOD1 LONRF3 LPAR2 LPAR3 LPAR6 LPGAT1 LPL LPP LRBA LRIG2 LRP12 LRP3 LRPPRC LRRC1 LRRC32 LSM2 LSM4 LSM5 LTB4R LTBP3 LTF LY6E LYST LZTFL1 LZTR1 LZTS3 M6PR MAB21L1 MAB21L4 MACO1 MAD2L1 MAFF MAGEL2 MAGI2 MAK16 MAML1 MAMLD1 MAN1A2 MAN1B1 MAN2B1 MAN2B2 MAN2C1 MANF MAP1A MAP1LC3B MAP2 MAP2K3 MAP3K2 MAP3K4 MAP3K7 MAPK8IP3 MAPK9 MAPKAPK2 MAPRE3 MARCKSL1 MARCO MAST3 MATN1 MAU2 MBTD1 MBTPS1 MCAT MCF2 MCFD2 MCL1 MCM10 MCPH1 MCUB ME1 ME2 MEA1 MEAK7 MECP2 MECR MED12 MED7 MEF2C MEGF8 MELK MEPCE MERTK METAP2 METTL18 METTL25B METTL3 MFAP2 MFN2 MFSD6 MGAT2 MGAT4C MGST2 MICALL1 MID2 MIEF1 MILR1 MINDY3 MIS18A MISP MKNK2 MKRN2 MKS1 MLEC MLH1 MLX MLXIP MLYCD MMACHC MME MMP1 MMP12 MMP27 MMP28 MMP3 MOB3B MOCS1 MOCS3 MOK MORC2 MORF4L1 MOSPD1 MPHOSPH9 MPPED1 MPRIP MPV17 MPZL2 MR1 MRM2 MROH7 MRPL12 MRPL20 MRPL23 MRPL24 MRPL3 MRPL39 MRPS2 MRPS22 MRPS30 MRPS33 MRPS34 MRPS7 MS4A4A MST1R MTF2 MTG1 MTMR14 MTREX MUS81 MXI1 MYB MYBL1 MYCBP MYCBP2 MYCT1 MYDGF MYL4 MYLK MYLK3 MYO16 MYO1D MYO9B MZB1 N4BP3 NAA50 NAALADL1 NAB1 NAB2 NACAD NAGLU NAP1L1 NARS1 NAT10 NBAS NBEAL2 NBR1 NCAPG2 NCAPH NCDN NCF2 NCK2 NCKIPSD NCOA2 NCOA3 NCOA6 NDC1 NDUFA1 NDUFA3 NDUFAB1 NDUFAF3 NDUFAF4 NDUFB1 NDUFB4 NDUFC1 NECAP1 NECTIN1 NEDD9 NEIL1 NEIL3 NEK11 NEK2 NEK4 NET1 NEURL1 NF1 NFATC3 NFATC4 NFIL3 NFKB1 NFKB2 NFKBIA NFKBIE NHEJ1 NHERF2 NIF3L1 NIPA2 NIPSNAP3B NKRF NKTR NME4 NNAT NNMT NOAZFP NOD1 NOD2 NOL9 NOP2 NOS3 NOTCH1 NOTCH2 NOTCH4 NOX4 NPHP4 NPM3 NPY NQO1 NR0B2 NR1H2 NR2C2 NR2F2 NR3C1 NR3C2 NR4A3 NR5A2 NRCAM NRDE2 NRF1 NRIP2 NRL NRP1 NRTN NRXN2 NSDHL NSMAF NSUN3 NT5C2 NT5DC3 NT5M NTHL1 NUDT1 NUP205 NUP37 NUP58 NUP85 NUP88 NXPH4 NYNRIN OAS2 OCEL1 ODC1 ODR4 OGG1 OIP5 OLR1 OMG OPTN OR10H3 OR12D2 ORC2 ORC6 OSBP2 OSBPL8 OSGEP OSGIN1 OTUD3 OVOL1 OVOL2 OXSM P2RX1 P2RX4 P4HA1 PABPC4 PACC1 PACSIN3 PAF1 PAK1 PALB2 PALS1 PANK2 PANK4 PANX1 PAPOLG PAPPA PARD6A PARN PARP1 PARP11 PARP3 PARP4 PARP6 PARP8 PATZ1 PBX3 PBXIP1 PCBP1 PCDH12 PCDH7 PCDH8 PCDHB11 PCDHGC3 PCGF1 PCLAF PCM1 PCMT1 PCMTD2 PCNP PCNX4 PCP4 PCSK1 PCYOX1L PCYT2 PDCD5 PDE2A PDE4B PDE8B PDGFB PDIA2 PDIA5 PDK2 PDLIM2 PDP1 PDPK1 PDSS1 PDSS2 PDYN PDZK1IP1 PEBP1 PECR PELI1 PELI2 PEMT PENK PER3 PEX11A PEX12 PEX13 PEX3 PEX5L PFDN2 PFKL PFN2 PGAM1 PGAP1 PGAP2 PGAP4 PGGHG PGK1 PGLYRP4 PGP PGRMC1 PHACTR2 PHB1 PHC1 PHKG2 PHLPP2 PI4K2A PI4KB PID1 PIEZO1 PIGH PIGN PIGO PIK3CG PIK3R3 PIK3R5 PIKFYVE PIN1 PIR PKNOX1 PKP2 PLA2G15 PLA2G4C PLA2R1 PLAA PLAAT3 PLAC8 PLAGL2 PLCE1 PLCG2 PLCH1 PLEK2 PLEKHA1 PLEKHA2 PLEKHG6 PLEKHH3 PLGRKT PLIN1 PLLP PLPP1 PLPP3 PLXNA3 PLXNB1 PLXNC1 PMAIP1 PMVK PNKP PNMA1 PNMA8A PNMT PNOC PODXL2 POFUT2 POLA2 POLD4 POLDIP2 POLE2 POLE3 POLR1E POLR2A POLR2B POLR2F POLR2K POLRMT POMGNT1 POMP POP5 POR PORCN POSTN POU2AF1 POU2F2 POU3F3 POU6F1 PPARA PPAT PPFIA3 PPFIA4 PPIA PPIH PPIL2 PPIP5K2 PPM1E PPM1H PPOX PPP1R11 PPP1R12B PPP1R13B PPP1R15A PPP1R16B PPP1R37 PPP1R8 PPP2CA PPP2R5A PPP2R5C PPP3CA PPP4R1 PPP6R3 PPWD1 PRAF2 PRAMEF10 PRC1 PRDM10 PRDM2 PRDM5 PRDX1 PRDX3 PRIM1 PRKAG1 PRKAG2 PRKCB PRKCQ PRKDC PRKG1 PRMT1 PRMT5 PRODH PROS1 PROX1 PROZ PRPF19 PRPF39 PRPS2 PRR14 PRR15L PRR36 PRR5L PRRX2 PRSS12 PRSS16 PRSS21 PRSS23 PRUNE1 PSAP PSAT1 PSEN2 PSG2 PSIP1 PSMA3 PSMA4 PSMB2 PSMC2 PSMD10 PSMD9 PSME1 PSME2 PSME3 PSME4 PSMF1 PSMG1 PSMG2 PSORS1C2 PSTPIP2 PTAFR PTBP1 PTBP2 PTDSS1 PTER PTGES PTGES2 PTGIR PTGS1 PTK2B PTOV1 PTP4A2 PTPA PTPN1 PTPN12 PTPN18 PTPN3 PTPN4 PTPN7 PTPN9 PTPRC PTPRH PTPRR PTPRT PTRH2 PTS PTTG1 PUS1 PVR PWP2 PXMP2 PYCARD PYGM QPRT R3HCC1L RAB11A RAB11B RAB11FIP2 RAB21 RAB27A RAB28 RAB31 RAB32 RAB36 RAB3D RAB4A RAB5A RAB5B RAB5C RAB6B RAB8B RABAC1 RABEP2 RABEPK RABGAP1 RACGAP1 RAD17 RAD50 RAD52 RAE1 RALA RALGDS RANBP2 RAP1GDS1 RAP2A RAP2B RAPGEF5 RAPSN RARRES1 RARRES2 RARS1 RB1CC1 RBBP7 RBKS RBM10 RBM3 RBM4 RBM42 RBM47 RBM48 RBM5 RBP4 RC3H2 RCAN1 RCBTB2 RCC1L RCN1 RCN2 RCN3 RDH11 REC8 RECQL RETREG3 REV3L REXO4 RFC5 RFK RFNG RGS10 RGS20 RHCE RHEB RHOBTB2 RIC3 RIDA RIGI RIMS3 RIOK2 RIOK3 RIPK1 RIPK4 RIT2 RMC1 RNASEH1 RNASEH2A RNASEL RNF11 RNF121 RNF122 RNF123 RNF125 RNF13 RNF170 RNF2 RNF208 RNF216 RNF4 RNF44 RNMT ROBO4 ROCK2 RORA RORC RPA3 RPL12 RPL13A RPL14 RPL17 RPL23A RPL26L1 RPL27A RPL30 RPL31 RPL32 RPL35 RPL36 RPL36AL RPL37A RPL38 RPL39L RPL5 RPL7 RPL8 RPLP0 RPLP1 RPLP2 RPP30 RPP38 RPRD1A RPS12 RPS14 RPS15A RPS2 RPS21 RPS23 RPS27L RPS6KA3 RPS6KA6 RPS6KC1 RPS7 RPSA RRAD RRAGD RRM1 RRM2 RRN3 RRP8 RRS1 RSRP1 RTCA RTF1 RUNX2 RUVBL2 RWDD2A RXRG RXYLT1 RYBP RYR2 RYR3 S100A10 S100A2 S1PR5 SAC3D1 SACK1E SACM1L SACS SAE1 SAFB2 SAMD4B SAMD9 SAMM50 SAP30BP SAR1A SARDH SART3 SATB1 SAYSD1 SBF1 SBNO1 SBNO2 SBSPON SCAF8 SCAMP3 SCAMP5 SCAND1 SCAP SCARB1 SCCPDH SCML2 SCN1B SCN4A SCNN1A SCNN1D SCO2 SCP2 SCPEP1 SCRN3 SDHC SEC11A SEC14L1 SEC14L5 SEC23A SEC23IP SEC24D SEC61A1 SEC61B SECISBP2L SEH1L SELL SEMA4A SEMA4D SENP3 SENP6 SEPHS2 SERF2 SERINC3 SERPINA1 SERPINA7 SERPINB1 SERPINB6 SERPINB9 SERPING1 SERTAD3 SETBP1 SETD4 SETDB1 SEZ6L2 SF3B3 SF3B5 SFMBT1 SFPQ SFXN1 SGCD SH2B3 SH2D3A SH3BGR SH3BP4 SH3GL1 SH3GL3 SH3TC1 SHANK2 SHARPIN SHC1 SHCBP1 SHLD2 SHOX2 SHQ1 SIAH2 SIGLEC8 SIGLEC9 SIGMAR1 SIRT3 SIRT4 SIRT6 SIVA1 SIX2 SKIC8 SKP1 SLAMF1 SLC14A1 SLC16A10 SLC16A6 SLC19A2 SLC24A1 SLC24A3 SLC25A12 SLC25A15 SLC25A20 SLC25A22 SLC25A32 SLC25A38 SLC25A44 SLC25A46 SLC27A2 SLC28A3 SLC2A11 SLC2A3 SLC2A4RG SLC2A5 SLC2A6 SLC2A9 SLC34A2 SLC35A1 SLC35A3 SLC35B1 SLC35D1 SLC35F6 SLC35H1 SLC38A10 SLC38A7 SLC39A14 SLC44A4 SLC4A1AP SLC4A3 SLC52A2 SLC5A1 SLC61A1 SLC6A11 SLC6A12 SLC6A2 SLC6A9 SLC7A6 SLC8A2 SLC8B1 SLC9A1 SLC9A5 SLCO2A1 SLIT1 SLIT2 SLITRK2 SLK SMAD3 SMARCA4 SMARCA5 SMC3 SMC4 SMG5 SMNDC1 SMO SMYD3 SMYD5 SNAP29 SNAPC1 SNCB SNCG SNED1 SNF8 SNRNP40 SNRPA1 SNRPB2 SNRPC SNRPD1 SNRPE SNRPF SNRPG SNRPN SNUPN SNX11 SNX13 SNX27 SOCS2 SOCS5 SOD2 SORCS3 SORD SOX17 SOX21 SP140 SP140L SPA17 SPAG1 SPAG4 SPAG7 SPARCL1 SPAST SPATA20 SPATA2L SPDL1 SPEG SPG21 SPHK2 SPINK5 SPINT1 SPON1 SPRR1B SPSB1 SPTAN1 SPTLC2 SPTSSA SPX SQOR SQSTM1 SRCAP SREK1 SRF SRGAP3 SRGN SRM SRP14 SRPRB SRPX SRRM1 SRRT SRSF3 SRSF6 SRSF7 SS18L2 SSBP3 SSH3 SSR1 SSR3 SSR4 SSRP1 ST18 ST3GAL1 ST3GAL5 ST6GAL1 ST6GALNAC4 ST7 STAMBP STARD8 STAU2 STEAP1 STEAP3 STK10 STK11 STK17B STK26 STMN1 STMN2 STN1 STOML1 STRN3 STX12 STX2 STX4 STX8 STXBP5L SUB1 SULT2B1 SULT4A1 SUOX SUPT16H SUPT3H SUPT6H SURF1 SUV39H1 SVEP1 SYF2 SYK SYMPK SYNDIG1 SYNE1 SYNE2 SYNGR1 SYNPO SYPL1 SYT5 TACC2 TACC3 TACO1 TAF10 TAF1B TAF1C TAF4B TAF5L TAGLN2 TAP1 TARDBP TASP1 TATDN2 TBC1D2 TBC1D4 TBC1D9 TBC1D9B TBCC TBP TBX19 TBX2 TBX21 TBX5 TBXA2R TCAF1 TCEAL4 TCEAL9 TCF21 TCF25 TCIRG1 TCTN1 TDRD7 TDRKH TEF TERF1 TERF2IP TERT TESK1 TET3 TF TFAP2A TFEC TGFB3 TGFBR2 TGM2 TGS1 THAP10 THOC1 THOC7 THTPA TIA1 TIAL1 TICAM1 TIGAR TIMM10 TIMM17B TIMM44 TIPIN TK1 TLE1 TLK1 TLL2 TLR4 TM9SF3 TMBIM6 TMED2 TMED3 TMED5 TMEM106C TMEM109 TMEM11 TMEM121 TMEM126B TMEM127 TMEM131 TMEM140 TMEM161A TMEM164 TMEM165 TMEM185B TMEM204 TMEM33 TMEM35A TMEM39B TMEM40 TMEM53 TMEM70 TMEM74B TMEM80 TMEM8B TMLHE TMPO TMX2 TNFRSF10B TNFRSF11A TNFRSF17 TNFRSF9 TNFSF13 TNN TNNI3K TNS1 TOM1L1 TP73 TPCN1 TPK1 TPP1 TPPP3 TPR TPST2 TRA2B TRADD TRAF3 TRAM1 TRAPPC12 TRAPPC13 TRAPPC2 TRAPPC4 TRAPPC6A TRAPPC8 TREM2 TRHDE TRIAP1 TRIM15 TRIM22 TRIM27 TRIM28 TRIM3 TRIM36 TRIM45 TRIM46 TRIM62 TRIM9 TRIP10 TRIP11 TRIP12 TRIP13 TRIP4 TRMT13 TRMT61A TRMU TRNAU1AP TRO TRPC6 TRPM1 TRPM4 TRPV2 TRPV4 TSEN2 TSEN34 TSPAN14 TSPAN15 TSPAN2 TSPAN3 TSPAN6 TSPAN8 TSPO TTC22 TTC23 TTC4 TTI1 TTLL1 TTYH1 TUBB TUSC2 TUSC3 TUT7 TXN TXNIP TXNL4A TXNL4B TYROBP TZMP1 U2AF2 U2SURP UAP1 UAP1L1 UBE2E1 UBE2M UBE2Q1 UBE2S UBE2Z UBL3 UBL5 UBR2 UBXN2B UCHL5 UCN UFD1 UFM1 ULBP2 ULK1 UNC5B UNKL UPF2 URB1 URI1 URM1 USP12 USP18 USP2 USP22 USP32 USP49 USP7 USP9X UTP11 UTP20 UTP25 UTP3 UVRAG VAPB VAV3 VBP1 VEGFB VEZF1 VGLL4 VIP VOPP1 VPS11 VPS13B VPS13C VPS35 VPS35L VPS37C VPS52 VRK1 VRK2 WASF2 WASHC5 WBP2 WBP4 WDR1 WDR25 WDR43 WDR45 WDR46 WDR7 WDR73 WDR74 WDR76 WDR82 WDR91 WDTC1 WFS1 WIPF1 WIPF2 WIPI2 WNK1 WNT11 WNT6 WRAP53 WSB1 XBP1 XCL1 XPA XPO1 XPO6 XPO7 XPOT XRCC5 XYLT2 YIF1A YPEL5 YTHDF1 YTHDF2 YTHDF3 YWHAB YWHAE YY1 YY1AP1 ZBED2 ZBED8 ZBP1 ZBTB1 ZBTB18 ZBTB33 ZBTB44 ZBTB7A ZC2HC1C ZC3H4 ZCCHC2 ZCCHC4 ZDHHC18 ZDHHC24 ZDHHC7 ZER1 ZFAND3 ZFP36 ZFP37 ZFTRAF1 ZFYVE26 ZKSCAN4 ZKSCAN8 ZMPSTE24 ZMYM5 ZNF10 ZNF112 ZNF135 ZNF154 ZNF165 ZNF180 ZNF189 ZNF195 ZNF202 ZNF215 ZNF225 ZNF227 ZNF232 ZNF235 ZNF239 ZNF263 ZNF267 ZNF273 ZNF277 ZNF318 ZNF32 ZNF33B ZNF354A ZNF415 ZNF419 ZNF440 ZNF442 ZNF536 ZNF544 ZNF550 ZNF589 ZNF606 ZNF692 ZNF7 ZNF74 ZNF76 ZNF764 ZNF813 ZNF821 ZNF839 ZNHIT1 ZNHIT2 ZNHIT3 ZNHIT6 ZPR1 ZSCAN32 ZSCAN9
